Gene lists read by software from the paper's tables and supplementary files (Rummagene). Names were converted to human gene symbols, whatever the organism studied; row order is not kept.

Genes (9): GAPDH, ITGAV, CACNA1G, TNC, ISLR2, KCNIP3, ELFN2, COL1A1, TFAP2E
Column: ADVS-12-e12034-s001.docx-1-Gene

Paper: PMC12499504
